Paper: PMC3200083
Gene lists read by software from the paper's tables and supplementary files (Rummagene). Names were converted to human gene symbols, whatever the organism studied; row order is not kept.

Column: IJPRO2010-964251.nxml--Unnamed_0
Caption: CD antigen expression were observed for MEC2 cells treated with FdA (data not shown). **Table 1**  Differential abundance of CD antigens on Raji and MEC2 cells after treatment with CdA or FdA assessed by flow cytometryCD antigenCD10CD11aCD20CD22CD43CD45CD52CD54CD62LCD80CD86CD95
Genes (10): CD22, CD52, CD80, CD86, FAS, ICAM1, MME, PTPRC, SELL, SPN
